Gene lists read by software from the paper's tables and supplementary files (Rummagene). Names were converted to human gene symbols, whatever the organism studied; row order is not kept.

Genes (348): ABCA4 ACOXL ADAM12 ADH1B ADRA1B AGA AGPAT2 AK8 ALDH3A2 ALKBH8 AMH AMHR2 AMIGO2 ANKRD1 ANOS1 AP1S1 AQP2 AQP9 ARF1 ARHGAP1 ARHGAP11A ARHGAP11B ARHGAP26 ARMC9 ASRGL1 ATP2C2 ATXN1 ATXN7 B4GALT2 BAMBI BBS2 BCAR1 BCAS4 BCL2L10 BCORL1 BHMT BLTP1 CALY CASR CAV3 CCL4 CCL4L1 CCL4L2 CD59 CDC42 CDC42BPA CDK20 CDK2AP2 CDK5R1 CDKN2A CEP112 CES1 CFAP221 CHAF1B CHRM5 CHRNA5 CHRNB4 CIB1 CLDN14 CLEC19A CLTA CNTFR CNTN1 COA7 COL11A2 COQ4 CORO1A CPS1 CPT2 CREM CRKL CROT CSE1L CSNK2A1 CSRNP3 CTCF CTNND1 CYBC1 CYP2D7 CYP4F3 DAPK3 DCDC2 DCXR DES DICER1 DIP2B DIRAS2 DOCK3 DOP1B EDA EDIL3 EDN1 EFNB1 EIF2S3 EMP2 ENOPH1 EPCAM ESS2 ETS2 EVL EYA4 FAM111A FBXL16 FBXO33 FCN2 FEZF1 FHIT FLII FLRT3 FLT1 FLVCR2 FOXL2 FREM3 FSIP1 FUS FXR2 GALR2 GALR3 GARS1 GAST GCHFR GDI2 GFI1 GIT1 GK GPC6 GPD2 GPRC5B GUCY2C GUCY2D GYPA HDC HEPACAM2 HIVEP1 HIVEP2 HNRNPH1 HNRNPH2 HOXA2 HOXD13 HRC HSD17B10 HSD3B2 HTRA2 ICE2 IDUA IFI44L IFI6 IKBKG IL12A IMMT INTS8 IPO11 ISG15 ITGA1 ITGA11 ITGAE ITGB2 ITM2B ITPA KCNH3 KCNIP1 KCNIP4 KCNJ5 KIF1B KIF5B KLF8 KMT2B KYAT1 KYAT3 LAD1 LAMB2 LAMP2 LAMTOR2 LGR4 LHCGR LIN7A LOC105379528 LONP1 LRP6 LXN MAD2L1BP MAGED2 MAN2A2 MANBA MANEA MAP1B MAP3K8 MC4R MCTP2 MFN2 MICALL2 MINDY3 MLH1 MLH3 MLIP MLXIPL MNAT1 MOBP MPP2 MPP7 MPZ MRGPRF MRPS14 MSH2 MSH6 MYT1 NBN NDRG2 NET1 NEU1 NOLC1 NOP2 NOP56 NPAP1 NPHP1 NPNT NR0B1 NRSN1 NTPCR NUCLEOLIN NUDT3 ODAD2 OTP OXA1L P2RY8 P4HTM PADI1 PAFAH1B3 PANK2 PAPSS2 PDIA3 PDLIM1 PEX2 PFN1 PGK1 PIDD1 PIEZO2 PIP PIWIL4 PKMYT1 PLCH2 PMS1 PMS2 POLA1 PPP1R12A PRDM8 PRKG1 PROC PRRG4 PRTG PRXL2C PSAT1 PSG5 PSMD14 PTPRN2 QDPR RAB7A RAG2 RAP1GAP2 RBL2 RCAN1 REEP1 RHO RNF112 RNF122 RNPS1 RPP14 RPS20 RRS1 RUNX1 S100A9 SALL1 SEC23IP SEMA4A SEMA6D SERPINA4 SERPINF2 SF3B6 SFI1 SH3KBP1 SHISAL1 SIM2 SLC30A10 SLC38A5 SLC39A13 SLC4A4 SLC5A4 SMN1 SMN2 SNORC SORCS3 SPAG16 SPG7 SPOCK3 SPRED1 SRGAP1 SRGAP2 SRSF2 STAB2 STAT6 STUB1 SULT1E1 SULT2A1 SULT4A1 TANGO2 TAX1BP3 TBCE TBP TBX3 TCF12 TGFBR1 TGFBR2 TGM5 THBS3 THEM4 THRSP TMEM127 TMEM240 TMEM47 TNFRSF10C TRAPPC2 TRIM25 TRIM31 TRIT1 TTC12 TTR TUBB2B TYK2 UBR1 UCN UPK3B USO1 USP11 UTP23 VCX2 VCX3B VCY VPS13A WASF2 WASF3 WDPCP XKR4 ZBBX ZCCHC12 ZCCHC4 ZGPAT ZNF544 ZNF630
Column: Table_2.xlsx-Communities_list_of_genes-Unnamed_9
Caption: (MAF < 1%) de novo LoF SNVs, within 336 genes (Yuen et al., 2017; **Supplementary Table 2**)  Click here for additional data file

Genes (403): AASS ABCC8 ACAT1 ACBD6 ACOX1 ACOX2 ACY1 ADAMTS10 ADAR ADCK1 AFG2A AFG3L2 AGL AHDC1 AHSG AIMP1 AKAP13 ALG14 ALX4 AMER1 AMMECR1 ANKLE2 ANO10 ANO6 AP3B1 AP4B1 AP4E1 AP4M1 AP4S1 AQP7 ARG1 ARL14EP ASCC3 ATIC ATP6V1E1 B3GALNT2 B4GALNT1 BBS7 BCAP31 BCOR BDH1 BHLHE23 BICD2 BLM BRWD3 BUB1B C2CD3 CABIN1 CAMK2B CAMTA1 CAPN10 CAPN3 CARMIL1 CASP2 CBL CCBE1 CCDC88A CCKBR CCNA2 CCT6A CDK19 CDK6 CDKL3 CEP135 CEP152 CEP63 CHRD CHRM4 CIP2A CIZ1 CLIC2 CLPB CNDP1 CNPY3 COG1 COG5 COPB2 COQ5 COX15 COXFA4 CPAP CRADD CRPPA CSF1 CTBP1 CTDP1 CTNNA2 CTSA CWF19L1 CYB5A DBT DBX2 DCC DCHS1 DCPS DDX11 DGKD DGKK DISP1 DLAT DLGAP3 DMPK DNAJC21 DNAJC3 DNAL4 DNM3 DPAGT1 DPM3 EBP ECHS1 EDC3 EEF1B2 EFNA5 ELOVL4 ELP2 EML1 ENTPD1 EPB41L1 EPC2 ERCC4 ERCC6 ERCC8 ERLIN2 EXOSC2 EZR FAR1 FASN FAT4 FBXO11 FCGR3A FCGR3B FGFRL1 FIBP FIGNL1 FOXE1 FRMD4A FRY FUCA1 GALT GATAD2B GBA2 GCK GLB1 GNPTG GOLGA8A GON4L GORAB GPAA1 GPR135 GPS2 GSC GTF2E2 GTPBP2 GUF1 H3-4 HDAC6 HEXA HGSNAT HMGA2 HMGCL HNMT HOOK2 HTR2B HTR3D HTR3E HYCC1 IBA57 IFIH1 INPP4A INPP5E IRAK1 ITSN1 KAT6A KCNC3 KCNE5 KCNJ8 KDM6B KIF1C KIFBP KLHL7 KNL1 KPNA7 LARGE1 LARP7 LCT LEMD3 LINS1 LIPT1 LMNB1 LTBP2 LYPD4 MARS2 MASP1 MBTPS2 MCM3AP MED23 MED25 METTL23 MFSD2A MGAT2 MGP MLYCD MSMO1 MSTO1 MT-ATP6 MTRFR NAA10 NACC1 NALCN NCAPD2 NCAPD3 NCAPG2 NCAPH NCKAP1 NDST1 NDUFA10 NDUFA12 NDUFA2 NDUFA9 NDUFAF5 NDUFAF6 NDUFS2 NDUFS3 NDUFS4 NDUFS7 NDUFS8 NECTIN1 NELFA NGLY1 NIN NPS NSD2 NSDHL NTN1 NUP62 OCLN OLIG1 OMD PAK1 PAX8 PBX1 PDHX PDX1 PECR PET100 PEX1 PEX10 PEX11B PEX6 PGAP1 PGM3 PHC1 PHYH PIGC PIGG PIGO PIGP PIGY PIK3R2 PLEKHG2 PMP22 PNKP PNPLA2 POLR3B POMK PPM1B PPP1R15B PPP1R9B PREPL PRKRA PRMT7 PRPS1 PSMB8 PTH2R PTPN11 PUS3 PYCR2 QRICH1 RAB18 RAB3GAP2 RAB40C RABL6 RAC3 RAD51 RAF1 RALA RALGDS RARS1 RB1 RBMX RFT1 RGS7 RNASEH2A RNASEH2B RNASEH2C RNF113A RNF213 RTN4RL1 RTTN SAMHD1 SARDH SARS1 SASS6 SBDS SCYL1 SELENOI SEPSECS SFXN4 SHOC2 SKIC2 SKIC3 SLC19A3 SLC25A1 SLC25A24 SLC29A3 SLC30A4 SLC31A1 SLC3A1 SLC6A17 SLITRK5 SMAD3 SNAP29 SNX14 SON SOX1 SPARC SPART SPEG SPRED2 SPTBN2 SRM SRP54 ST3GAL5 STAC3 STAG1 STAG2 STIL STK32B STYXL1 SUCLG1 SUFU SURF1 TACO1 TADA2A TAF1 TAF13 TAF2 TAFA2 TBC1D20 TBC1D23 TBCD TCTN1 TFAP2A TFAP2B TFRC TMEM107 TMEM135 TMEM231 TMEM237 TMEM67 TMEM70 TNIK TOR1A TRAPPC6B TREX1 TRMT1 TSEN2 TSEN34 TSEN54 TSPYL2 TTC8 TTI2 TTN TTPA TUBB TUBB1 UBE3B UBR7 UQCRQ USP34 VPS11 VPS53 VRK1 WARS2 WASHC4 WDR45B WDR48 WIPI2 XPA XYLT1 YARS2 YY1 ZBTB40 ZC3H14 ZC4H2 ZCCHC8 ZDHHC15 ZFR ZIC1 ZMIZ1 ZNF526 ZNHIT3 ZSWIM6
Column: Table_2.xlsx-Communities_list_of_genes-Unnamed_11
Caption: (MAF < 1%) de novo LoF SNVs, within 336 genes (Yuen et al., 2017; **Supplementary Table 2**)  Click here for additional data file

Genes (335): ABCB6 ABHD12B ACE ACIN1 ADAM8 ADGRB2 ADNP ADTRP AKAP9 ALB AMOTL1 ANKMY1 ANP32A AOPEP AP1G1 AP4E1 AP4M1 APOB APP APPBP2 ARHGAP18 ARHGAP39 ARHGEF2 ARID1B ARID4B ARL13A ASB14 ASCL4 ASH1L ASXL3 ATP13A3 ATRN B4GALNT3 BFAR BIN1 BMAL1 BPIFB3 BRINP3 BRSK2 C11orf71 C5 C8orf44-SGK3 CACNA1C CACNA1D CAPRIN1 CASZ1 CCAR2 CCDC125 CCDC138 CCDC73 CCM2L CCNT2 CD101 CD248 CD69 CD8A CDC42BPB CELF2 CEP120 CFAP100 CHD2 CHD8 CIC CKAP5 CLTC CMYA5 CNNM2 COG5 COL28A1 COL4A2 COL9A2 CORO2B CRIM1 CROCC2 CROT CRTAC1 CRTC2 CRYBG3 CSPP1 CSTF2T CTCF CTPS1 DCLK1 DCP1A DDX20 DDX3X DGCR8 DHX9 DIP2C DLG1 DMWD DNAH6 DNAJC10 DNAJC2 DNM1L DNTT DOCK6 DUS1L DUSP21 DYNC1H1 DYRK1A EDAR EFCAB8 EFCAB9 EFR3B EGF EHMT1 ENTPD2 ENTPD6 EP300 EP400 EPB41L4B EPN2 ERF FADS1 FAM149A FANCE FBXO22 FBXO42 FBXW5 FGD4 FKBP15 FNBP1 FNDC1 FOXO6 FOXP1 FRY FXYD5 GAB3 GIGYF1 GOLGA6L7 GPC5 GPR171 GSN GTF2I GUCY2D H1-4 HEATR1 HELZ2 HHAT HHIP HMGB1 HSD17B7 HSP90AB1 HSPA14 IBTK ICE1 IL11RA INSC IPPK ITPRIPL1 ITSN1 JMJD1C KATNAL1 KCNQ5 KDM5B KDM6A KDM6B KLC1 KLHL7 KMT2A KNDC1 KREMEN1 KRTAP10-7 KRTAP5-2 LARS2 LILRA1 LMTK3 LRP4 LSM1 MAN1B1 MAPK9 MARK2 MAST1 MCM3AP MCPH1 MECP2 MED13 MED13L MEX3B MGAM2 MGAT2 MICU2 MMD MORC4 MRE11 MSH2 MYBBP1A MYCBP2 MYO19 NAA15 NDEL1 NELL2 NEXMIF NF1 NFKB1 NOXO1 NPAT NR1H3 NR2F1 NSD1 NSD2 NUP205 ODAD2 OPN5 OR5B2 PABPC1L PATJ PCDHB11 PCGF2 PDHB PEG10 PER2 PGCKA1 PGM2L1 PHF12 PHF23 PHF3 PIF1 PIP4K2B PKP1 PLCB1 PLXNC1 PMM2 PNP PNPLA7 POC5 POGZ POLD3 POLR3D PPP1CC PPP1R16A PPP2R5D PRMT2 PRR14L PRR23A PSMB5 PSMD6 PSME4 PTDSS2 R3HDM2 RALY RANBP2 RB1CC1 RBBP8 RBM12 RFTN1 RIMBP2 RIPOR3 RORB RPGRIP1L RPH3A RPL10A RRAGA SCN1A SCN2A SDR42E1 SEC14L1 SEC24B SEC24C SEL1L SEMA5B SF3B1 SGK3 SH3TC2 SHANK2 SHANK3 SKIC3 SLC12A6 SLC28A1 SLC47A2 SLC4A10 SLC4A5 SLC7A5 SLTM SMAD6 SMARCC2 SMYD2 SNX13 SON SPEN SPTBN4 ST6GALNAC2 STAU1 SYBU SYNE2 SYNGAP1 TAF4 TAOK3 TARS2 TBL1XR1 TBPL2 TBR1 TCF20 TCF24 TDRD12 TLR3 TMEM45A TNFRSF8 TOGARAM1 TOMM7 TPRX1 TRIP11 TRPM2 TRPM6 TRRAP TSC22D1 TSHZ1 TSHZ3 TUB UBAP2 UBR5 USP54 VCAN VPS39 VPS52 WAC WNT9B XRN1 ZBED8L ZBTB18 ZC3H14 ZFHX4 ZFP14 ZMYM4 ZMYND8 ZNF236 ZNF354C ZNF385A ZNF559 ZNF790 ZNF91 ZP4 ZSCAN26 ZSWIM4
Column: Table_7.xlsx-Rare_de_novo_LoF-Unnamed_7
Caption: Click here for additional data file

Paper: PMC9434349 (part 2 of 2)
